Paper: PMC9579580
Gene lists read by software from the paper's tables and supplementary files (Rummagene). Names were converted to human gene symbols, whatever the organism studied; row order is not kept.

Column: 12859_2022_4969_MOESM1_ESM.csv--Table_S1_1229_lncRNAs_screens_associated_with_immune_genes
Caption: to combine with gene expression levels in colon cancer patients, the expression level of **1**  Additional file 1. 1229 lncRNAs screens associated with immune genes
Genes (732): PSMC6, PDGFC, EDNRB, CCL18, NOD2, NR4A1, CSRP1, CD81, RFX5, ANGPTL2, CRIPTO, F2R, CCR4, PSMD4, TYK2, BECN1, PLXNB2, ZYX, SEMA4B, NFKBIB, CKLF, GREM2, VIM, SECTM1, CSF2RB, TANK, LOC102724971, NR2C2, PLTP, CCL11, VEGFC, RASGRP3, CD40LG, ANGPTL4, EDNRA, S100A10, NR1D1, LTB4R2, WFDC2, BST2, PI15, SEMA5A, NCK2, NR1H2, IFNAR1, TYMP, ROBO1, TGFBR1, GCG, BMP6, TCF7L2, TNFSF13B, VIP, SOS1, THBS1, IL13RA1, TMSB10, TNFSF4, LMBR1L, IL32, ADA2, LCN2, BCL10, PSME2, C3, CNTFR, KITLG, CALR, PTPN11, PPARA, SFTPA2, SEMA3C, ISG20, S100A16, CMTM8, HLA-A, CD247, PLAU, ECPAS, DCK, PGRMC2, PSMC3, PSMC2, CTSB, HLA-C, CCL28, CLDN4, PTGS2, CBLB, PRLR, HLA-B, MASP1, AQP9, APLNR, APOD, SPP1, CCL22, IL16, CRABP1, FYN, TNFRSF14, MALT1, CXCL3, LEPR, ZC3HAV1L, CD1C, IGL, SEMA7A, CAT, LTF, NFKBIA, INSR, CD79B, MUC4, CXCR6, PSMC4, NLRX1, KDR, NR1I2, SEM1, RASGRP1, BMP3, TNFSF10, CD22, UCN, ANXA6, PTGER2, ACVR2B, NFATC4, IRF9, CD14, FCGRT, AZGP1, CRLF3, CD79A, RSAD2, CXCL10, SDC2, LRP1, ILK, MAP2K1, TAFA5, HLA-DOA, CCR1, JAG1, TNFRSF10B, SEMA6B, HLA-DQB1, PML, GRB2, ADIPOQ, CASP3, VEGFB, LGR5, MAPK1, DDX17, PYY, ITGAL, CCN2, TGFBR3, EREG, CMTM1, MIA, ORM1, APOBEC3A, PLAAT4, CCL19, HLA-DOB, MYDGF, PLXNA3, CACYBP, ULBP2, CCL3, CLEC11A, ZC3HAV1, SOCS3, FGR, RETNLB, MR1, C5AR1, MMP12, IDO1, TGFBR2, CD8A, MAP3K8, IL22RA1, PTGER4, RELA, LGR4, FCGR3B, BTC, CHP1, EBI3, STING1, TLR8, ADAR, AGER, CXCL9, SEMA3G, ICAM1, CSK, CBLC, IL18R1, ACVR1C, PLCG1, MDK, PLCG2, HLA-G, HNF4G, ABCC4, MUC5AC, OSGIN1, ICOS, MAPK14, NR4A2, CD320, TNFSF13, PTGDS, IL7R, NFYB, PPP3CB, SEMA6C, EED, PSMD14, PPP3CA, TIE1, RABEP1, SOS2, MSR1, SYTL1, RARA, PRKCG, KCNH2, PAK2, PSMD5, LTB4R, CYLD, VAV3, NENF, HCST, TEC, CCRL2, SKIC2, PDGFD, CRLF1, MICB, RABEP2, RIGI, GDF10, PSMC1, LIMS1, RHOA, LCP2, FGF2, BMPR1A, GPI, ICAM2, ADM, IRF3, INSL5, ANGPTL1, RAC1, CD40, KRAS, HLA-E, FLT4, PDGFRL, UBR1, DHX58, HNF4A, IRF1, ITGAV, HLA-DRA, IL10RA, SDC3, JUND, PTPN6, IL17RE, PLXNA2, PSME3, IFIH1, SOCS1, TNFSF12, APLN, PPARD, HMOX1, PIK3CD, GSK3B, STAT3, AIMP1, OXTR, NAMPT, CXCL16, CMTM6, TLR1, BMP1, EDN3, LIF, CCL17, S100A11, PSMD11, CCL2, SCG2, IL17RA, CD74, IFNGR1, FLT1, CIITA, LCN12, CD209, DAXX, CSF2, B2M, MARCO, PPP3CC, TFRC, CCL25, CD1D, FGFR2, TXLNA, CCL20, NEO1, GRK2, FPR1, SAA2, TRIM5, HSPA4, PTN, PTGER3, IL1R1, DES, HSPA8, TGFB1, ADRM1, LTBP2, STAT1, NTS, HLA-DRB1, HLA-DPB1, HSPA6, EGFR, GRN, SEMA3A, AKT2, IL10RB, PDGFB, OGFR, SH2D1A, PIK3R5, PSMD13, A2M, FGFRL1, VEGFA, TNFRSF18, SEMG1, MC1R, ECD, MET, ENG, LMBR1, CHIT1, ULBP3, IRF7, TNFRSF10A, GZMB, LYN, LEAP2, IL3RA, SLC22A17, ACVRL1, TNFSF9, TNFRSF10D, GIPR, PDGFA, TBK1, S1PR2, HBEGF, SBDS, NRAS, IL1RN, MAP2K2, CD19, JAG2, PCSK1, PTK2, APOBEC3G, NR2C1, PRDX2, CCL8, CR2, EIF2AK2, IGF1R, CBL, BMP8A, C3AR1, PSMD2, PLXNB3, IL17D, CCL21, HFE, NCOR2, NFAT5, CCL5, SYK, ACVR1B, CXCL14, GNAI1, CD48, TNFRSF25, NCK1, EPOR, DMBT1, ZAP70, BID, FCGR3A, RARB, CD72, IL7, PSPN, CMA1, GBP2, PTAFR, LGR6, CREB1, SLIT2, TAPBP, NOS2, NR6A1, PLXND1, BMPR2, CTLA4, IL1RAP, CSF1, S100A5, F2RL1, RFXAP, PSMD10, SRC, CD3E, HSPA5, NFATC3, APOBEC3F, TGFB3, TNFSF15, NGFR, PIK3CB, PPP3R1, RNASEL, PTK2B, HMGB1, LTBP4, TLR2, HSPA2, RAC3, IFITM1, NEDD4, UBXN1, PDGFRA, SORT1, TNC, ELN, R3HDML, NFATC2, PSMB8, CHP2, S100A7, ITGB2, NFKBIE, FAS, FABP2, IGF2R, DKK1, PSMD8, FURIN, IKBKB, PDGFRB, AHNAK, PLSCR1, HLA-DQA2, CD4, MAVS, TNFRSF11A, ANOS1, PLXNB1, RELB, UNC93B1, C5, RAF1, S100A13, SLC11A1, PGC, PSMC5, LTBP1, OSMR, CMKLR1, NOD1, LCK, PDIA2, CXCL13, WNT5A, PPIA, NR3C1, TRAF3, IKBKG, PRKCA, NPR1, PLXNC1, C8G, ESRRA, TRPC4AP, CCR7, JAK1, BIRC5, TNFRSF12A, RAC2, TNFRSF19, GNLY, HCK, BCL3, VIPR1, CSF3R, PAK4, IREB2, PF4, PLXNA1, BTK, RXRA, CD3D, OGN, HLA-DRB5, VCAM1, IL15RA, NFKBIZ, TLR3, BRD8, CDK4, IL11RA, PDCD1, GUCA2A, CXCL11, ACKR1, MIF, CTSG, NRP2, FABP4, NDRG1, S100A9, S100P, TNF, LANCL1, PIK3R1, SLC10A2, FGF20, MAP3K14, FOS, PSMD6, THRA, CYBB, CDC42, RFXANK, GMFB, IL4R, TNFRSF1A, ACTG1, S100B, NRP1, TFR2, TPM2, IL36R, IL17RD, PPP4C, CRABP2, HLA-F, CD86, CHUK, CD3G, CMTM3, NFYA, LIFR, SCT, IL2RA, CCN1, PTGDR, BMP2, TOR2A, PPARG, TAP2, TYROBP, NMB, CXCL1, GHR, HLA-DMB, INHBA, FGFR4, PRKCQ, GAL, PRF1, NRTN, VGF, SEPTIN7, CALCRL, IL17RC, TPT1, LRSAM1, FCER1G, IL20RB, RBP5, HLA-DPA1, CDNF, JAK2, TNFSF11, S100A14, OLR1, FGFR1, HLA-DQA1, TAP1, SP1, PSMD3, TGFB2, INHBB, SST, ISG15, S1PR1, NR2F2, CALCB, CTSE, HRAS, PDF, COLEC12, PIK3CA, OSM, HDGFL3, RNASE2, MMP9, CCL23, PRKCB, FAM3C, SSTR5, ERAP1, MAPK8, IL6ST, TAC1, CHGB, CANX, ARAF, NR2F6, AP3B1, LYZ, CDH1, CX3CL1, REG1A, TNFAIP3, IL21R, S100A8, IL1R2, MAPK3, FGF7, JUN, IL12RB1, DUOX2, INSL3, SLC29A3, NR4A3, BRAF, CCL4L2, FCGR2B, FABP5, PI3, IL34, CCR5, CSF2RA, CHGA, DUOX1, SDC4, AMH, TMSB4X, IL2RB, SHC1, CXCL8, PPBP, OBP2B, SSTR1, STC1, NR5A2, S100A1, CRIM1, TNFRSF13C, MX1, CXCL12, NR3C2, SOD1, NR1D2, CLCF1, PDK1, LTB, AGT, PDIA3, AKT1, S100A6, CMTM4, HLA-DMA, MX2, TMSB15A, PTPRC, TAPBPL, PIK3CG, SH3BP2, IL15, LGMN, FAM3D, ACVR2A, AKT3, SEMA4D, CCL13, PSME1, CXCR4, LTBP3, CCL4, PLAUR, TNFRSF4, CTSL, GREM1, TRIM22, TNFRSF17, PRDX1, TEK, RORA, CSF1R, GMFG, VAV1, NFATC1, SAA1
